Paper: PMC5498532
Source: Rummagene, which extracts columns of genes from supplementary tables. Genes are given as human symbols even where the study used another organism, and not in the table's order.

Column: 41598_2017_4234_MOESM2_ESM.xls-epithelial_genes-cancer_cell_lines
Caption: genes, we performed a combinatorial bioinformatics analysis of CCLE and TCGA public databases (Fig. **1**)  Supplemental data 1
Genes (130): MYLIP, C1orf210, IDH1, LENG9, SSH3, FAAH2, RASEF, FAAH, PROM2, SPINT1, CDC50B, TMEM79, PTPN6, SPPL3, CDH1, MARVELD2, RREB1, DDR1, CAMSAP3, ELF1, TSPAN13, AP1M2, MARVELD3, ZFP62, HID1, FA2H, CMTM4, CLDN7, BLCAP, PKP3, FXYD3, DTX4, C6orf132, RAB11FIP4, TSTD1, SACK1H, CNKSR1, MYO5B, NECTIN4, MYO1D, AFTPH, ZNF552, LSR, BSPRY, HOOK1, MAL2, PRR15L, HOOK2, ARHGEF16, ANKEF1, ABHD17C, PLEKHG6, C2orf15, LLGL2, ST14, DENND2D, PPL, SDR42E1, EFNA1, JUP, LPAR2, KDF1, GRHL1, ELMO3, PRSS8, ESRP2, TMEM184A, ATP2C2, CBLC, PTBP3, SLC44A1, GALNT3, OVOL1, EXPH5, FCSK, MYH14, OVOL2, FUCA1, REL, EPCAM, SLC15A2, MAP7, DSP, MRTFB, MYO5C, SYNGR2, SH2D3A, ELF3, PYM1, ELOVL7, BICDL2, PRRG4, GGCT, ANXA9, ILDR1, XBP1, CYB561, TM9SF2, ARHGEF5, TLCD1, CDS1, ICA1, TNK1, TMC4, SLC39A9, RBM47, PATJ, LNX1, IGSF9, CDH3, ESRP1, ATXN7L3B, SH3YL1, GRHL2, TMEM125, CRYBG2, SLC22A23, IRF6, ITPKC, LNX2, CRB3, EPN3, S100A14, PRRG2, SPINT2, SLC29A2, F11R, CTSH, MAPK13, LIMK2

Column: 41598_2017_4234_MOESM2_ESM.xls-mesenchymal_genes-cancer_cell_lines
Caption: genes, we performed a combinatorial bioinformatics analysis of CCLE and TCGA public databases (Fig. **1**)  Supplemental data 1
Genes (67): FERMT2, TTC7B, CFL2, EMP3, RFLNB, AP1S2, STX2, L3HYPDH, ZEB1, MAP7D3, PPP1R18, TWF2, P3H1, DENND5A, OSTM1, ACOT9, FMNL3, SCARF2, MRC2, SACS, IKBIP, ST3GAL2, LGALS1, PPM1F, ASAP1, NMT2, UROD, AP1M1, SH2B3, RWDD1, HABP4, SYDE1, WTIP, TTL, FEZ2, EIF5A2, GNAI2, ANXA5, CAVIN1, SPDL1, LATS2, VIM, TMEM158, MSRB3, PDLIM4, CHST10, RAB32, RTL8C, RAB11FIP5, KATNAL1, GSTO1, RRAS, PGBD1, ETS1, FAM229B, GNG11, TGFB1I1, SGCB, CCDC88A, MSN, GLIPR1, DBN1, PRXL2C, WWC2, CCN2, FGFR1, P4HA3
